Source: Rummagene, which extracts columns of genes from supplementary tables. Genes are given as human symbols even where the study used another organism, and not in the table's order.

Genes (1307): A2M AANAT AASS ABCA3 ABCC10 ABCC2 ABCC3 ABCD4 ABCG1 ABHD13 ABHD14A-ACY1 ABHD6 ABLIM1 ABRAXAS1 ABTB3 ACADM ACKR4 ACSBG1 ACSM4 ACTG1 ACVR1C ACVRL1 ADAM21 ADAMTS9 ADAP2 ADD1 ADD3 ADGRE5 ADGRF5 ADHFE1 ADIPOR2 ADM2 ADPGK ADRB2 ADRB3 AFF1 AFTPH AGGF1 AHNAK2 AIFM1 AIMP2 AK1 AKAP13 AKNAD1 AKR1B1 AKR1B10 AKR7A3 ALCAM ALDH18A1 ALG10 ALG12 ALG3 ALG6 ALS2 AMY1B ANAPC5 ANG ANK3 ANKLE2 ANKRA2 ANKRD28 ANKRD36B ANKRD6 ANKRD9 ANKS1B ANKUB1 ANXA4 ANXA5 AP1G1 AP3S2 APAF1 APBB1IP APLP2 APOBEC3D APOBEC3G APOH APOLD1 AQP1 AQP3 AQP4 ARC ARFIP1 ARGLU1 ARHGAP18 ARHGAP22 ARHGAP29 ARHGAP4 ARHGAP44 ARHGAP9 ARHGEF10 ARHGEF16 ARHGEF2 ARL15 ARL5B ARMCX2 ARMCX6 ARNT2 ARSD ARSK ARX ASGR2 ASH1L ASH2L ASS1 ATG10 ATG4C ATG7 ATOX1 ATP11A ATP11B ATP13A4 ATP2B4 ATP5ME ATP5PD ATP6V1E1 ATP6V1F AXL B3GALT4 B3GAT1 B3GNT2 B4GALNT1 B4GALT1 B9D1 BACH2 BAG3 BBS10 BCHE BCL2A1 BCL2L11 BCL2L14 BCL6 BCL9 BDKRB2 BICD2 BIRC5 BIRC6 BIRC7 BLOC1S3 BMP2 BMPR2 BNC1 BNIP1 BOC BORCS6 BRD7 BRSK2 BTN3A2 BUB3 BYSL BZW2 C10orf67 C11orf58 C14orf132 C16orf46 C16orf95 C19orf47 C1orf115 C1orf21 C21orf58 C3 C3AR1 C3orf18 C3orf52 C3orf80 C6 C7 C8G CA4 CABCOCO1 CABIN1 CABP1 CACFD1 CACNA2D1 CAD CALCOCO2 CAMK2N1 CAMTA1 CANX CAPG CAPN2 CASKIN2 CASP3 CASP9 CATSPER1 CAV1 CAV2 CC2D1A CCDC124 CCDC138 CCDC69 CCDC86 CCL13 CCL21 CCN4 CCNE2 CCNYL1 CCP110 CCPG1 CCT4 CCT5 CCT6A CCT6B CCT7 CD14 CD1C CD209 CD248 CD3D CD44 CD55 CD59 CD69 CD72 CDC14A CDC14B CDC16 CDCP1 CDH1 CDH2 CDH3 CDH8 CDK10 CDK5RAP2 CDR2L CDYL2 CEACAM1 CEACAM6 CENPM CENPQ CERK CES2 CFAP100 CFAP70 CGGBP1 CHCHD2 CHCHD3 CHD2 CHMP4B CHPF CHRNB1 CHST10 CIAPIN1 CIB1 CILP2 CITED2 CLDN18 CLDN4 CLEC1A CLIP2 CLNS1A CLTCL1 CMAS CMKLR1 CNKSR1 CNPY1 COL4A4 COLEC12 COMMD4 COPB1 COPS5 COPS6 CORO2A CORT COX17 COX5A COX6B1 COX6C COX7A2L COX7C COXFA4L3 CPA3 CPSF6 CRABP2 CRADD CRAMP1 CREB3 CRELD1 CRELD2 CRIPT CRTAC1 CRTAP CRYL1 CSE1L CSF1R CSNK1G2 CSNK2B CSTF1 CSTF2 CTAGE1 CTDSP2 CTNNAL1 CTRC CTRL CTSC CXCL1 CXCL2 CXCL3 CXCL5 CXCR1 CYCS CYP1B1 CYP4B1 CYP51A1 CYTH4 DAAM1 DAD1 DAZ1 DCAF13 DCLRE1B DCP2 DCTN5 DDAH1 DDHD2 DDIT4L DDX31 DDX60 DECR1 DEFB1 DENND1A DENND1B DENND4B DEPP1 DGKE DGUOK DHFR DHODH DHRS9 DHX34 DHX38 DIRAS1 DISP1 DLC1 DLL3 DLX1 DLX2 DMBT1 DMTF1 DMXL1 DNAH6 DNAJC12 DNAJC5G DNM1L DNMT1 DNPH1 DOCK4 DOCK9 DOK3 DPEP1 DPH5 DPYD DRC4 DRC9 DSCC1 DSG2 DST DUSP1 DVL1 DYNLL1 DZIP1L E2F7 EBP ECE2 ECHS1 EDN2 EFCAB11 EFEMP1 EGFL6 EGR1 EGR2 EHD2 EHHADH EIF2B4 EIF2S2 EIF3E EIF3F EIF3J EIF3K EIF4E2 EIF4EBP1 EIF5A2 ELMO2 ELMO3 EMC7 EMP2 ENDOG ENOSF1 ENOX1 ENTR1 ENY2 EP300 EPB41L1 EPHX1 EPN2 EPRS1 EPS8L2 ERCC2 ERCC3 ERCC5 ERLIN1 ESYT2 ETFA ETV1 EVI2B EVL EWSR1 EXO1 F11R F13A1 FAABTP FAAH FAAP24 FADS3 FAH FAM114A1 FAM174B FAM193A FAM222A FAM78A FANCE FBXL12 FBXL14 FBXL15 FBXL7 FBXO7 FCAR FCER1G FCN1 FDPS FEM1A FERD3L FEZ2 FGB FHIT FHL5 FIS1 FKBPL FLI1 FLRT3 FLT3 FNDC3A FOS FOSB FOXA1 FOXF2 FOXRED2 FPGT FPR1 FREM2 FRK FRMD1 FRY FSIP1 FSTL3 FTH1 FXR1 FZD1 FZD6 G0S2 GAB2 GABBR2 GABRQ GADD45G GAK GALNT16 GANC GAPDH GATA2 GATA5 GATA6 GCH1 GDPD5 GGA1 GGCX GHITM GHRHR GIMAP5 GIMAP7 GIMAP8 GLIS2 GLO1 GLP1R GLT8D1 GLUL GMIP GNA15 GNB3 GNPDA1 GNPTAB GOLGA8J GORASP1 GPC3 GPC5 GPI GPM6A GPNMB GPR137B GPR141 GPR153 GPR84 GPRC5C GPT2 GPX8 GRAMD1C GRAP2 GRHPR GRIA4 GRIK2 GRK5 GRM6 GRSF1 GSC GTF2H5 GTPBP2 GUCY1A2 GYS2 H1-3 H2BC3 H3C14 H3C8 HACE1 HAX1 HCN2 HEATR4 HERC3 HES2 HES7 HFE HFM1 HINT1 HLA-C HLA-DMB HMGCL HMGN1 HMGN4 HOMER3 HOXA3 HOXA5 HOXB13 HOXB4 HOXC10 HPGD HPN HPS6 HS3ST5 HS6ST2 HSBP1L1 HSD11B1 HSD17B1 HSF2BP HSP90AB1 HSPB7 HSPBP1 HTR2B HTR3B HUS1 HYLS1 ICA1 ICAM1 ICMT ICOSLG IDH1 IDH3A IDI2 IDO1 IFIT5 IFITM1 IFITM2 IFITM3 IGFL2 IGLON5 IKZF3 IL10RA IL11RA IL33 IL7R IL9R INTS13 INTS8 IPO13 IPO7 IRAK1 IRAK4 IREB2 IRX5 IST1 ITGAM ITGB6 JCAD JUN JUNB KAZALD1 KCNIP2 KCNJ6 KCNK13 KCNK2 KCNMA1 KCNN2 KCNN4 KCNU1 KCTD11 KDM6A KIAA0753 KIAA0930 KIAA1958 KIF21A KIRREL3 KLF15 KLF5 KLF6 KLHDC3 KLHL21 KLHL6 KPNA4 KPTN KRT78 LAD1 LAMA2 LAPTM4B LASP1 LBH LCAT LDB2 LDLR LGMN LHX4 LILRA2 LIMK2 LIN7B LIN9 LIPE LMO3 LMO7 LONRF2 LOXL1 LPAR5 LPP LRCH4 LRIG1 LRIG3 LRP5 LRRC49 LSM2 LSM3 LTF LYPD1 LYPLA1 LZTS2 MAD2L1BP MAD2L2 MAFF MAGED2 MAL MAN1A1 MAP10 MAP2K1 MAP3K13 MAP3K6 MAPK10 MAPK12 MAPK7 MARCHF2 MARCO MARVELD1 MAST1 MATCAP2 MCHR1 MDH1 MED20 MEF2A MEGF10 MEGF6 MEIS1 MEN1 METTL25B MFSD2A MGAT4C MGLL MIOS MLH1 MMP10 MMP16 MMP7 MON2 MORF4L1 MPC1 MPDZ MPEG1 MPP7 MPV17 MPZ MPZL2 MR1 MRPL13 MRPL15 MRPL23 MRPL3 MRPL9 MRPS10 MRPS12 MRPS15 MRPS18B MRPS27 MRPS28 MRPS6 MRTFB MS4A7 MSRB3 MST1 MTCH2 MTERF3 MTHFD1 MTIF2 MTREX MTUS1 MUC1 MUC4 MXI1 MYH10 MYO7A MYRFL N4BP2L1 N4BP2L2 NAA80 NAGA NAGK NAPG NATD1 NAV2 NBEA NCF1 NCK2 NDUFA1 NDUFA2 NDUFA8 NDUFAB1 NDUFAF6 NDUFB2 NDUFB5 NDUFB6 NDUFB7 NDUFB8 NDUFC1 NEDD9 NEURL1 NFATC3 NFKBIA NFKBIB NFKBIL1 NFS1 NGFR NIBAN1 NIF3L1 NINJ2 NIPSNAP3B NIT1 NLK NOAZFP NOC3L NOD2 NPAS4 NPBWR2 NPC1L1 NPL NPM3 NPRL3 NR2F2 NR4A1 NR4A2 NRAS NRG3 NRG4 NSG2 NTN4 NTS NTSR1 NUCLEOLIN NUP155 NXPH4 OARD1 OAZ1 OPCML OR12D2 OR2A25 OR2W3 OR56A1 OR6A2 OSTF1 OSTM1 P2RY1 P2RY6 P3H4 PAFAH2 PAPSS2 PARK7 PARP15 PARP4 PAX1 PCCA PCDH17 PCDHGA10 PCDHGA9 PCDHGB5 PCGF3 PCYT2 PDE11A PDE1B PDE4B PDGFA PDIA6 PDPR PENK PER2 PERP PEX2 PEX26 PFAS PFKL PFN2 PGAM1 PGC PHACTR2 PHGDH PHIP PHTF1 PIAS4 PIGF PIGH PIGK PIGR PIH1D2 PIK3C3 PIP5K1B PKD1 PKD1L2 PKHD1 PKIG PKP3 PLA2G4F PLAGL1 PLB1 PLCB4 PLCL1 PLCL2 PLCXD1 PLD4 PLEK2 PLEKHA8 PLEKHJ1 PLG PLK2 PLOD2 PLXNA1 PMPCA PNO1 PNOC PNP PNPLA1 PNPLA6 PNPT1 POLI POLR2B POLR2G POLR3F POP4 POR POU2F2 PPARA PPFIA2 PPFIA4 PPIB PPIC PPIP5K2 PPM1D PPP1CB PPP1R12B PPP1R13B PPP1R15A PPP1R15B PPP1R2 PPP1R3B PPP2CA PPP2R5D PPP4R1 PPRC1 PRDM5 PRDX1 PRDX2 PRDX3 PRELID3B PRKCD PRKCI PRMT8 PROK2 PROS1 PRPS1 PRRX2 PRSS35 PSKH1 PSMA1 PSMA3 PSMA5 PSMA7 PSMB4 PSMC4 PSMD2 PSMD8 PSME2 PTGES PTGS1 PTH1R PTH2R PTHLH PTK2B PTPN14 PTPN20 PTPN21 PTPRB PTRH1 PTTG1IP PUS1 PXN PYCR1 PYGL QTRT1 RAB14 RAB27A RAB30 RAB3IL1 RABGAP1L RABGGTB RACGAP1 RAD17 RAD51C RAD54B RADX RAI1 RAI2 RAPGEFL1 RARRES2 RARS1 RASSF2 RASSF5 RASSF9 RBM20 RBM33 RBM7 RBP7 RBPMS RCOR1 RCSD1 RECQL RELL2 RENBP REV3L RGN RGSL1 RHOB RIDA RILP RIMS1 RIPK4 RNASE13 RNASE2 RNASE6 RNASEH1 RNF11 RNF112 RNF128 RNF145 RNF187 RNF227 RNF38 ROM1 RORA RPL27 RPL3 RPL30 RPL34 RPL35 RPL9 RPS13 RPS14 RPS16 RPS20 RPS23 RPS24 RPS25 RPS27 RPS27A RPS27L RPS28 RPS4X RPS6 RPS6KA2 RPTN RRM1 RRN3 RRP7A RSL24D1 RTCA RTRAF RUNDC1 S100A10 SACS SAMHD1 SAXO6 SCARA3 SCGB1A1 SCGB3A2 SCN2A SDF4 SDHAF1 SDHB SDHC SDSL SEC13 SEC23A SEC61G SELENOO SEMA3C SEMA4G SEMA6D SEPHS2 SEPTIN11 SERF2 SERGEF SERPINA1 SERPINA6 SERTAD1 SF3B5 SFPQ SFRP1 SFTPA2 SFTPB SFTPC SH3BP1 SH3PXD2A SH3YL1 SHLD2 SHMT2 SHQ1 SHROOM2 SIAH2 SIGIRR SIGLEC6 SIPA1L3 SIX1 SIX2 SLA2 SLAMF6 SLBP SLC11A1 SLC12A8 SLC16A10 SLC1A3 SLC22A1 SLC22A17 SLC25A45 SLC27A1 SLC2A11 SLC2A5 SLC30A5 SLC34A2 SLC35A1 SLC39A1 SLC39A10 SLC43A1 SLC44A4 SLC49A3 SLC4A4 SLC4A5 SLC5A1 SLC66A3 SLC7A10 SLC9A4 SLITRK6 SMAD6 SMAD9 SMG5 SMG8 SNAI3 SNAP25 SNAPC1 SNRNP200 SNRNP27 SNRNP70 SNX29 SNX3 SOAT2 SOX13 SPAG7 SPAG8 SPATA2 SPATA6 SPC24 SPON1 SPOP SPP1 SPPL2B SPTA1 SPTBN5 SPTLC3 SPX SRPK1 SS18L2 SSTR4 SSX5 ST3GAL5 STAB1 STAC STARD4 STEAP3 STIP1 STK11IP STK32B STK38 STOM STXBP5L SUCLA2 SUCLG1 SULT4A1 SURF1 SWAP70 SYNDIG1 SYNE1 SYNE3 SYNGAP1 SYTL3 TACC1 TACR2 TACSTD2 TAF1B TAOK1 TAPBP TAS2R50 TBC1D22A TBC1D8 TBC1D9 TBCC TBX19 TBX2 TBX4 TBXA2R TCEA3 TCEAL3 TCEAL6 TCP11L2 TDRD7 TECR TEDC1 TERT TEX264 TEX9 TFEB TFF3 TFPT TGM2 THBS4 THOC3 THPO THSD4 TIAM1 TINF2 TJP2 TK1 TLE2 TLE6 TLR7 TMA7 TMBIM4 TMC5 TMED3 TMED9 TMEM147 TMEM14A TMEM258 TMEM26 TMEM42 TMEM70 TMEM74B TMEM80 TMEM86A TMPRSS2 TMT1A TMUB1 TNF TNFRSF10D TNFRSF13B TNFSF10 TNFSF8 TNIP3 TNK1 TNN TNS1 TOB2 TOPBP1 TPP1 TPT1 TRAFD1 TRAPPC3 TREM1 TRIM21 TRIM22 TRIM45 TRIM5 TRMT11 TRMU TRPM2 TSC22D1 TSEN34 TSPAN32 TSPAN33 TSPAN6 TTF2 TTLL12 TUBA1C TUBGCP3 TXN2 TXNDC15 TYMS TYRP1 UBE2R2 UBE2V2 UBL4A UBL7 UBR5 UBTD1 UCK1 UCN UHRF2 UPF3A UQCRB UQCRC1 UQCRQ URI1 UROD UROS USP13 VAMP1 VAMP2 VAMP4 VAMP5 VBP1 VCX VDAC2 VDAC3 VENTX VIPR1 VMO1 VPS13A VPS36 VWA5A WARS1 WBP4 WDR3 WDR33 WDR41 WDR47 WDR77 WFS1 WNT10B WNT2 WNT2B WWC3 XAGE1A XRCC5 YES1 YIPF5 ZBTB16 ZBTB2 ZC3H4 ZCCHC10 ZCCHC8 ZDHHC21 ZFP36 ZMAT4 ZMYND10 ZMYND11 ZNF132 ZNF136 ZNF18 ZNF208 ZNF23 ZNF266 ZNF267 ZNF283 ZNF333 ZNF420 ZNF430 ZNF438 ZNF461 ZNF468 ZNF561 ZNF597 ZNF607 ZNF629 ZNF674 ZNF689 ZNF726 ZNF792 ZNF821 ZNF83 ZNF852 ZNF90 ZNHIT1 ZNHIT6 ZZZ3
Column: jciinsight-9-185269-s148.xlsx-Figure1A-Gene

Genes (169): ABI1 ACAN ACSF2 ACSF3 AK2 AKAP8L AKNA AP1G2 APLP2 ARFGAP2 ARID1B ATP5F1D ATP5MK BHLHE40 BMP1 BTN3A2 C14orf93 CARD8 CCDC28B CCDC82 CCN1 CCND3 CD44 CD46 CD47 CD55 CDC42BPA CHFR CHTF8 CIRBP CNOT1 COL12A1 COL6A3 CREM CTNNB1 CTNND1 CTSC D2HGDH DCAF6 DDIT3 DDX17 DDX5 DDX54 DGLUCY DIAPH1 DISP1 DNM1L DNM2 DRAM2 EBF3 EGFL8 EML3 ENPP2 EXOC7 FAM13B FAT1 FBLN2 FLNA FLNB FN1 FRYL GPR176 HAAO HLA-A HLA-B HLA-C HLA-DRB1 HNMT HP1BP3 IFI16 INPP5A ISOC2 ITGB3BP KANSL1 KIAA1217 KLC1 KLF4 LETMD1 LMO7 LSP1 LY96 MACF1 MACROH2A1 MAP3K4 MARF1 MED31 MFF MKNK2 MLH3 MRPL22 MS4A7 MUTYH MXRA8 MYL6 MYOF NCOR2 NEXN NUMA1 OGFOD2 OGFOD3 OSGEPL1 P4HA2 PARP2 PCGF3 PDGFA PDLIM2 PELO PFN2 PMP22 POSTN PPFIBP1 PPIL3 PPRC1 PPT2 PRKDC PSAP PSME3IP1 PTK2B PTPRS PUM2 PVR RAB23 RABEP2 RABEPK RABGAP1L RAI14 RBIS RBL2 RBM5 RELCH RGS1 RGS2 ROGDI RRBP1 SAMD4A SAP130 SCMH1 SEC31A SECISBP2 SF3B1 SLC35F5 SLK SNRNP70 SPTAN1 SRSF3 ST7 STRADA SYNE1 TBC1D23 TCEA3 THAP3 THEM4 THY1 TMEM263 TMEM41B TMEM87A TNC TRIM41 TULP3 ULK3 USO1 USP21 VCF2 VEGFA VPS50 WARS1 WBP1 ZNF195 ZWINT
Column: jciinsight-9-185269-s148.xlsx-Figure1C-Gene

Genes (1934): A1CF A2M AANAT AASS ABCA3 ABCC10 ABCC2 ABCC3 ABCD4 ABCG1 ABHD13 ABHD14A-ACY1 ABHD6 ABI1 ABLIM1 ABRAXAS1 ABTB3 ACADM ACAN ACIN1 ACKR4 ACO1 ACSBG1 ACSF2 ACSF3 ACSM4 ACTG1 ACVR1C ACVRL1 ADAM21 ADAMTS9 ADAP2 ADD1 ADD3 ADGRE5 ADGRF5 ADHFE1 ADIPOR2 ADM2 ADPGK ADRB2 ADRB3 AFF1 AFTPH AGGF1 AHNAK2 AIFM1 AIMP2 AK1 AK2 AKAP1 AKAP13 AKAP8L AKNA AKNAD1 AKR1B1 AKR1B10 AKR7A3 ALCAM ALDH18A1 ALG10 ALG12 ALG3 ALG6 ALKBH8 ALS2 ALYREF AMY1B ANAPC5 ANG ANK3 ANKHD1 ANKHD1-EIF4EBP3 ANKLE2 ANKRA2 ANKRD17 ANKRD28 ANKRD36B ANKRD6 ANKRD9 ANKS1A ANKS1B ANKS3 ANKS4B ANKS6 ANKUB1 ANXA4 ANXA5 AP1G1 AP1G2 AP3S2 APAF1 APBB1IP APLP2 APOBEC3D APOBEC3G APOH APOLD1 APTX AQP1 AQP3 AQP4 ARAP1 ARAP2 ARAP3 ARC ARFGAP2 ARFIP1 ARGLU1 ARHGAP18 ARHGAP22 ARHGAP29 ARHGAP4 ARHGAP44 ARHGAP9 ARHGEF10 ARHGEF16 ARHGEF2 ARID1B ARL15 ARL5B ARMCX2 ARMCX6 ARNT2 ARSD ARSK ARX ASCC1 ASGR2 ASH1L ASH2L ASS1 ASZ1 ATG10 ATG4C ATG7 ATOX1 ATP11A ATP11B ATP13A4 ATP2B4 ATP5F1D ATP5ME ATP5MK ATP5PD ATP6V1E1 ATP6V1F AXL B3GALT4 B3GAT1 B3GNT2 B4GALNT1 B4GALT1 B9D1 BACH2 BAG3 BBS10 BCHE BCL2A1 BCL2L11 BCL2L14 BCL6 BCL9 BDKRB2 BFAR BHLHE40 BICC1 BICD2 BIRC5 BIRC6 BIRC7 BLOC1S3 BMP1 BMP2 BMPR2 BNC1 BNIP1 BOC BOLL BORCS6 BRD7 BRSK2 BTN3A2 BUB3 BYSL BZW2 C10orf67 C11orf58 C14orf132 C14orf93 C16orf46 C16orf95 C19orf47 C1orf115 C1orf21 C21orf58 C3 C3AR1 C3orf18 C3orf52 C3orf80 C6 C7 C8G CA4 CABCOCO1 CABIN1 CABP1 CACFD1 CACNA2D1 CAD CALCOCO2 CAMK2N1 CAMTA1 CANX CAPG CAPN2 CARD8 CARHSP1 CASKIN1 CASKIN2 CASP3 CASP9 CATSPER1 CAV1 CAV2 CC2D1A CCAR1 CCDC124 CCDC138 CCDC28B CCDC69 CCDC82 CCDC86 CCL13 CCL21 CCN1 CCN4 CCND3 CCNE2 CCNYL1 CCP110 CCPG1 CCT4 CCT5 CCT6A CCT6B CCT7 CD14 CD1C CD209 CD248 CD3D CD44 CD46 CD47 CD55 CD59 CD69 CD72 CDC14A CDC14B CDC16 CDC42BPA CDCP1 CDH1 CDH2 CDH3 CDH8 CDK10 CDK5RAP2 CDR2L CDYL2 CEACAM1 CEACAM6 CELF1 CELF2 CELF3 CELF4 CELF5 CELF6 CENPM CENPQ CERK CES2 CFAP100 CFAP70 CGGBP1 CHCHD2 CHCHD3 CHD2 CHERP CHFR CHMP4B CHPF CHRNB1 CHST10 CHTF8 CIAPIN1 CIB1 CILP2 CIRBP CITED2 CLASRP CLDN18 CLDN4 CLEC1A CLIP2 CLNS1A CLTCL1 CMAS CMKLR1 CNKSR1 CNKSR2 CNKSR3 CNOT1 CNOT4 CNPY1 COL12A1 COL4A4 COL6A3 COLEC12 COMMD4 COPB1 COPS5 COPS6 CORO2A CORT COX17 COX5A COX6B1 COX6C COX7A2L COX7C COXFA4L3 CPA3 CPEB1 CPEB2 CPEB3 CPEB4 CPNE1 CPO CPSF4 CPSF4L CPSF6 CPSF7 CRABP2 CRADD CRAMP1 CREB3 CRELD1 CRELD2 CREM CRIPT CRTAC1 CRTAP CRYL1 CSDC2 CSDE1 CSE1L CSF1R CSNK1G2 CSNK2B CSTF1 CSTF2 CSTF2T CTAGE1 CTDSP2 CTNNAL1 CTNNB1 CTNND1 CTRC CTRL CTSC CXCL1 CXCL2 CXCL3 CXCL5 CXCR1 CYCS CYP1B1 CYP4B1 CYP51A1 CYTH4 D2HGDH DAAM1 DAD1 DAZ1 DAZ2 DAZ3 DAZ4 DAZAP1 DAZL DCAF13 DCAF6 DCLRE1B DCP2 DCTN5 DDAH1 DDHD2 DDIT3 DDIT4L DDX17 DDX31 DDX43 DDX5 DDX53 DDX54 DDX60 DECR1 DEFB1 DENND1A DENND1B DENND4B DEPP1 DGKD DGKE DGKH DGKQ DGLUCY DGUOK DHFR DHODH DHRS9 DHX34 DHX38 DHX57 DHX8 DIAPH1 DIRAS1 DISP1 DKC1 DLC1 DLL3 DLX1 DLX2 DMBT1 DMTF1 DMXL1 DNAH6 DNAJC12 DNAJC17 DNAJC5G DND1 DNM1L DNM2 DNMT1 DNPH1 DOCK4 DOCK9 DOK3 DPEP1 DPH5 DPPA5 DPYD DRAM2 DRC4 DRC9 DSCC1 DSG2 DST DUS3L DUSP1 DVL1 DYNLL1 DZIP1L E2F7 EBF3 EBP ECE2 ECHS1 EDN2 EEF1G EFCAB11 EFEMP1 EGFL6 EGFL8 EGR1 EGR2 EHD2 EHHADH EIF2B4 EIF2S1 EIF2S2 EIF3B EIF3E EIF3F EIF3G EIF3J EIF3K EIF4B EIF4E2 EIF4EBP1 EIF4EBP3 EIF4H EIF5A2 ELAVL1 ELAVL2 ELAVL3 ELAVL4 ELMO2 ELMO3 EMC7 EML3 EMP2 ENDOG ENOSF1 ENOX1 ENOX2 ENPP2 ENTR1 ENY2 EP300 EPB41L1 EPHA1 EPHA10 EPHA2 EPHA3 EPHA4 EPHA5 EPHA6 EPHA7 EPHA8 EPHB1 EPHB2 EPHB3 EPHB4 EPHB6 EPHX1 EPN2 EPRS1 EPS8L2 ERCC2 ERCC3 ERCC5 ERLIN1 ESRP1 ESRP2 ESYT2 ETFA ETV1 EVI2B EVL EWSR1 EXO1 EXOC7 F11R F13A1 FAABTP FAAH FAAP24 FADS3 FAH FAM114A1 FAM13B FAM174B FAM193A FAM222A FAM78A FANCE FAT1 FBF1 FBLN2 FBXL12 FBXL14 FBXL15 FBXL7 FBXO7 FCAR FCER1G FCN1 FDPS FEM1A FERD3L FEZ2 FGB FHIT FHL5 FIS1 FKBPL FLI1 FLNA FLNB FLRT3 FLT3 FMR1 FN1 FNDC3A FOS FOSB FOXA1 FOXF2 FOXRED2 FPGT FPR1 FREM2 FRK FRMD1 FRY FRYL FSIP1 FSTL3 FTH1 FUBP1 FUBP3 FUS FXR1 FXR2 FZD1 FZD6 G0S2 G3BP1 G3BP2 GAB2 GABBR2 GABRQ GADD45G GAK GALNT16 GANC GAPDH GAREM1 GAREM2 GATA2 GATA5 GATA6 GCH1 GDPD5 GEM GGA1 GGCX GHITM GHRHR GIMAP5 GIMAP7 GIMAP8 GLIS2 GLO1 GLP1R GLT8D1 GLUL GMIP GNA15 GNB3 GNPDA1 GNPTAB GOLGA8J GORASP1 GPC3 GPC5 GPI GPM6A GPNMB GPR137B GPR141 GPR153 GPR176 GPR84 GPRC5C GPT2 GPX8 GRAMD1C GRAP2 GRHPR GRIA4 GRIK2 GRK5 GRM6 GRSF1 GSC GTF2H5 GTF3A GTPBP2 GUCY1A2 GYS2 H1-3 H2BC3 H3C14 H3C8 HAAO HACE1 HAX1 HCN2 HDGFL1 HDGFL2 HDLBP HEATR4 HELZ HEPH HERC3 HES2 HES7 HFE HFM1 HINT1 HLA-A HLA-B HLA-C HLA-DMB HLA-DRB1 HMGCL HMGN1 HMGN4 HNMT HNRNPA0 HNRNPA1 HNRNPA1L2 HNRNPA2B1 HNRNPA3 HNRNPAB HNRNPC HNRNPCL1 HNRNPD HNRNPDL HNRNPF HNRNPH1 HNRNPH2 HNRNPH3 HNRNPK HNRNPL HNRNPLL HNRNPM HNRNPR HOMER3 HOXA3 HOXA5 HOXB13 HOXB4 HOXC10 HP1BP3 HPGD HPN HPS6 HS3ST5 HS6ST2 HSBP1L1 HSD11B1 HSD17B1 HSF2BP HSP90AB1 HSPB7 HSPBP1 HTATSF1 HTR2B HTR3B HUS1 HYLS1 ICA1 ICAM1 ICMT ICOSLG IDH1 IDH3A IDI2 IDO1 IFI16 IFIT5 IFITM1 IFITM2 IFITM3 IGF2BP1 IGF2BP2 IGF2BP3 IGFL2 IGLON5 IKZF3 IL10RA IL11RA IL33 IL7R IL9R INPP5A INPPL1 INTS13 INTS8 IPO13 IPO7 IRAK1 IRAK4 IREB2 IRX5 ISOC2 IST1 ITGAM ITGB3BP ITGB6 JCAD JUN JUNB KANSL1 KAZALD1 KCNIP2 KCNJ6 KCNK13 KCNK2 KCNMA1 KCNN2 KCNN4 KCNU1 KCTD11 KDM6A KHDRBS1 KHDRBS2 KHDRBS3 KHSRP KIAA0753 KIAA0930 KIAA1217 KIAA1958 KIF21A KIF24 KIN KIRREL3 KLC1 KLF15 KLF4 KLF5 KLF6 KLHDC3 KLHL21 KLHL6 KPNA4 KPTN KRR1 KRT78 L3MBTL1 L3MBTL3 L3MBTL4 LAD1 LAMA2 LAPTM4B LARP1 LARP1B LARP4 LARP4B LARP6 LARP7 LASP1 LBH LCAT LCP2 LDB2 LDLR LEMD3 LENG9 LETMD1 LGMN LGTN LHX4 LILRA2 LIME1 LIMK2 LIN28A LIN28B LIN7B LIN9 LIPE LMO3 LMO7 LONRF2 LOXL1 LPAR5 LPP LRCH4 LRIG1 LRIG3 LRP5 LRRC49 LRSAM1 LSM1 LSM10 LSM11 LSM2 LSM3 LSM4 LSM5 LSM6 LSM7 LSP1 LTF LY96 LYPD1 LYPLA1 LZTS2 MACF1 MACROH2A1 MAD2L1BP MAD2L2 MAFF MAGED2 MAL MAN1A1 MAP10 MAP2K1 MAP3K13 MAP3K4 MAP3K6 MAPK10 MAPK12 MAPK7 MARCHF2 MARCO MARF1 MARVELD1 MAST1 MASTL MATCAP2 MATR3 MBL2 MBNL1 MBNL2 MBNL3 MCHR1 MCM3AP MCTS1 MCTS2 MDH1 MED20 MED31 MEF2A MEGF10 MEGF6 MEIS1 MEN1 METTL25B MEX3A MEX3B MEX3C MEX3D MFF MFSD2A MGAT4C MGLL MIOS MKNK2 MKRN1 MKRN2 MKRN3 MLH1 MLH3 MMP10 MMP16 MMP7 MON2 MORF4L1 MOV10L1 MPC1 MPDZ MPEG1 MPP7 MPV17 MPZ MPZL2 MR1 MRPL13 MRPL15 MRPL22 MRPL23 MRPL3 MRPL9 MRPS10 MRPS12 MRPS15 MRPS18B MRPS27 MRPS28 MRPS6 MRTFB MS4A7 MSI1 MSI2 MSRB3 MST1 MTCH2 MTERF3 MTHFD1 MTHFSD MTIF2 MTREX MTUS1 MUC1 MUC4 MUTYH MXI1 MXRA8 MYEF2 MYH10 MYL6 MYO7A MYOF MYRFL N4BP2L1 N4BP2L2 NAA38 NAA80 NAB2 NAGA NAGK NAP1L3 NAPG NATD1 NAV2 NBEA NCBP2 NCBP2L NCF1 NCK2 NCOR2 NDUFA1 NDUFA2 NDUFA8 NDUFAB1 NDUFAF6 NDUFB2 NDUFB5 NDUFB6 NDUFB7 NDUFB8 NDUFC1 NEDD9 NELFE NEURL1 NEXN NFATC3 NFKBIA NFKBIB NFKBIL1 NFS1 NGFR NIBAN1 NIF3L1 NIFK NINJ2 NIP7 NIPSNAP3B NIT1 NLK NOAZFP NOC3L NOD2 NOL8 NONO NOVA1 NOVA2 NPAS4 NPBWR2 NPC1L1 NPL NPM3 NPRL3 NR2F2 NR4A1 NR4A2 NRAS NRG3 NRG4 NSG2 NSUN6 NTN4 NTS NTSR1 NUCLEOLIN NUFIP1 NUMA1 NUP155 NUP42 NXF1 NXPH4 OARD1 OAZ1 OGFOD2 OGFOD3 OPCML OR12D2 OR2A25 OR2W3 OR56A1 OR6A2 OSGEPL1 OSTF1 OSTM1 P2RY1 P2RY6 P3H4 P4HA2 PABPC1 PABPC1L PABPC1L2A PABPC1L2B PABPC3 PABPC4 PABPC4L PABPC5 PABPN1 PABPN1L PAFAH2 PAN3 PAPSS1 PAPSS2 PARK7 PARN PARP10 PARP12 PARP14 PARP15 PARP2 PARP4 PAX1 PCBP1 PCBP2 PCBP3 PCBP4 PCCA PCDH17 PCDHGA10 PCDHGA9 PCDHGB5 PCGF3 PCYT2 PDCD11 PDE11A PDE1B PDE4B PDGFA PDIA6 PDLIM2 PDPR PELO PENK PER2 PERP PEX2 PEX26 PFAS PFKL PFN2 PGAM1 PGC PHACTR2 PHC1 PHC2 PHC3 PHGDH PHIP PHTF1 PIAS4 PIGF PIGH PIGK PIGR PIH1D2 PIK3C3 PIP5K1B PKD1 PKD1L2 PKHD1 PKIG PKP3 PLA2G4F PLAGL1 PLB1 PLCB4 PLCL1 PLCL2 PLCXD1 PLD4 PLEK2 PLEKHA8 PLEKHJ1 PLG PLK2 PLOD2 PLXNA1 PMP22 PMPCA PNO1 PNOC PNP PNPLA1 PNPLA6 PNPT1 POLDIP3 POLI POLR2B POLR2G POLR3F POP4 POR POSTN POU2F2 PPARA PPARGC1A PPARGC1B PPFIA1 PPFIA2 PPFIA3 PPFIA4 PPFIBP1 PPFIBP2 PPIB PPIC PPIE PPIL3 PPIL4 PPIP5K2 PPM1D PPP1CB PPP1R10 PPP1R12B PPP1R13B PPP1R15A PPP1R15B PPP1R2 PPP1R3B PPP1R9A PPP2CA PPP2R5D PPP4R1 PPRC1 PPT2 PRDM5 PRDX1 PRDX2 PRDX3 PRELID3B PRKCD PRKCI PRKDC PRMT8 PROK2 PROS1 PRPF3 PRPS1 PRR3 PRRX2 PRSS35 PSAP PSKH1 PSMA1 PSMA3 PSMA5 PSMA7 PSMB4 PSMC4 PSMD2 PSMD8 PSME2 PSME3IP1 PSPC1 PTBP1 PTBP2 PTBP3 PTGES PTGS1 PTH1R PTH2R PTHLH PTK2B PTPN14 PTPN20 PTPN21 PTPRB PTPRS PTRH1 PTTG1IP PUF60 PUM1 PUM2 PUM3 PUS1 PVR PXN PYCR1 PYGL QKI QTRT1 RAB14 RAB23 RAB27A RAB30 RAB3IL1 RABEP2 RABEPK RABGAP1L RABGGTB RACGAP1 RAD17 RAD51C RAD54B RADX RAI1 RAI14 RAI2 RALY RALYL RAPGEFL1 RARRES2 RARS1 RASSF2 RASSF5 RASSF9 RAVER1 RAVER2 RBFOX1 RBFOX2 RBIS RBL2 RBM10 RBM11 RBM12 RBM12B RBM14 RBM15 RBM15B RBM17 RBM18 RBM19 RBM20 RBM22 RBM23 RBM24 RBM25 RBM26 RBM27 RBM28 RBM3 RBM33 RBM34 RBM38 RBM39 RBM4 RBM41 RBM42 RBM43 RBM44 RBM45 RBM46 RBM47 RBM4B RBM5 RBM6 RBM7 RBM8A RBMS1 RBMS2 RBMS3 RBMX RBMX2 RBMXL1 RBMXL2 RBMXL3 RBMY1A1 RBMY1B RBMY1D RBMY1E RBMY1F RBMY1J RBP1 RBP2 RBP4 RBP7 RBPMS RBPMS2 RC3H1 RC3H2 RCAN2 RCOR1 RCSD1 RDM1 RECQL RELCH RELL2 RENBP REV3L RFTN1 RGN RGS1 RGS2 RGSL1 RHOB RIDA RILP RIMS1 RIPK4 RIT2 RNASE13 RNASE2 RNASE6 RNASEH1 RNF11 RNF112 RNF113A RNF113B RNF128 RNF145 RNF187 RNF227 RNF38 RNPC3 RNPS1 RO60 ROGDI ROM1 RORA RPL27 RPL3 RPL30 RPL34 RPL35 RPL9 RPS13 RPS14 RPS16 RPS20 RPS23 RPS24 RPS25 RPS27 RPS27A RPS27L RPS28 RPS3 RPS4X RPS6 RPS6KA2 RPTN RRBP1 RRM1 RRN3 RRP7A RSF1 RSL24D1 RSU1 RTCA RTRAF RUNDC1 S100A10 SACS SAFB SAFB2 SAMD1 SAMD10 SAMD11 SAMD12 SAMD13 SAMD14 SAMD3 SAMD4A SAMD4B SAMD5 SAMD7 SAMD8 SAMD9 SAMD9L SAMHD1 SAMSN1 SAP130 SARM1 SART3 SASH1 SASH3 SAXO6 SCAF4 SCAF8 SCARA3 SCGB1A1 SCGB3A2 SCMH1 SCML1 SCML2 SCML4 SCN2A SDF4 SDHAF1 SDHB SDHC SDSL SEC13 SEC23A SEC23IP SEC31A SEC61G SECISBP2 SELENOO SEMA3C SEMA4G SEMA6D SEPHS2 SEPTIN11 SERF2 SERGEF SERPINA1 SERPINA6 SERTAD1 SETD1A SETD1B SF1 SF3A1 SF3B1 SF3B4 SF3B5 SFMBT1 SFMBT2 SFPQ SFRP1 SFSWAP SFTPA2 SFTPB SFTPC SGMS1 SH3BP1 SH3PXD2A SH3YL1 SHANK1 SHANK2 SHANK3 SHLD2 SHMT2 SHQ1 SHROOM2 SIAH2 SIGIRR SIGLEC6 SIPA1L3 SIX1 SIX2 SLA2 SLAMF6 SLBP SLC11A1 SLC12A8 SLC16A10 SLC1A3 SLC22A1 SLC22A17 SLC25A45 SLC27A1 SLC2A11 SLC2A5 SLC30A5 SLC34A2 SLC35A1 SLC35F5 SLC39A1 SLC39A10 SLC43A1 SLC44A4 SLC49A3 SLC4A4 SLC4A5 SLC5A1 SLC66A3 SLC7A10 SLC9A4 SLITRK6 SLK SLTM SMAD6 SMAD9 SMG5 SMG8 SNAI3 SNAP25 SNAPC1 SNRNP200 SNRNP27 SNRNP35 SNRNP70 SNRPA SNRPB SNRPB2 SNRPC SNRPD1 SNRPD2 SNRPD3 SNRPE SNRPF SNRPG SNRPN SNX29 SNX3 SOAT2 SOX13 SPAG7 SPAG8 SPATA2 SPATA6 SPC24 SPEN SPN SPON1 SPOP SPP1 SPPL2B SPTA1 SPTAN1 SPTBN5 SPTLC3 SPX SRBD1 SREK1 SRP54 SRPK1 SRRM1 SRRM2 SRRT SRSF1 SRSF10 SRSF11 SRSF12 SRSF2 SRSF3 SRSF4 SRSF5 SRSF6 SRSF7 SRSF8 SRSF9 SS18L2 SSB SSTR4 SSX5 ST3GAL5 ST7 STAB1 STAC STARD13 STARD4 STEAP3 STIM1 STIM2 STIP1 STK11IP STK32B STK38 STOM STRADA STXBP5L SUCLA2 SUCLG1 SUGP1 SUGP2 SULT4A1 SUPT6H SURF1 SWAP70 SYNCRIP SYNDIG1 SYNE1 SYNE3 SYNGAP1 SYNJ1 SYNJ2 SYTL3 TACC1 TACR2 TACSTD2 TAF15 TAF1B TAOK1 TAP1 TAPBP TARDBP TAS2R50 TBC1D22A TBC1D23 TBC1D8 TBC1D9 TBCC TBX19 TBX2 TBX4 TBXA2R TCEA3 TCEAL3 TCEAL6 TCP11L2 TDRD10 TDRD7 TDRKH TECR TEDC1 TEP1 TERT TEX264 TEX9 TFEB TFF3 TFPT TGM2 THAP3 THBS4 THEM4 THOC3 THPO THSD4 THUMPD1 THUMPD2 THUMPD3 THY1 TIA1 TIAL1 TIAM1 TINF2 TIPARP TJP2 TK1 TLE2 TLE6 TLR2 TLR7 TMA7 TMBIM4 TMC5 TMED3 TMED9 TMEM147 TMEM14A TMEM258 TMEM26 TMEM263 TMEM41B TMEM42 TMEM63A TMEM70 TMEM74B TMEM80 TMEM86A TMEM87A TMPRSS2 TMT1A TMUB1 TNC TNF TNFRSF10D TNFRSF13B TNFSF10 TNFSF8 TNIP3 TNK1 TNKS TNKS2 TNN TNRC6A TNRC6B TNRC6C TNS1 TOB2 TOE1 TOPBP1 TP63 TP73 TPP1 TPT1 TRA2A TRA2B TRAFD1 TRAPPC3 TREM1 TRIM21 TRIM22 TRIM41 TRIM45 TRIM5 TRMT1 TRMT11 TRMT2A TRMU TRNAU1AP TRPM2 TSC22D1 TSEN34 TSPAN32 TSPAN33 TSPAN6 TTC14 TTF2 TTLL12 TUBA1C TUBGCP3 TULP3 TUT1 TXN2 TXNDC15 TYMS TYRP1 U2AF1 U2AF1L4 U2AF2 U2SURP UBE2R2 UBE2V2 UBL3 UBL4A UBL7 UBR5 UBTD1 UCK1 UCN UHMK1 UHRF2 ULK3 UNK UNKL UPF1 UPF3A UPF3B UQCRB UQCRC1 UQCRQ URI1 UROD UROS USH1G USO1 USP13 USP21 USP6 VAMP1 VAMP2 VAMP4 VAMP5 VBP1 VCF2 VCX VDAC2 VDAC3 VEGFA VENTX VIPR1 VMO1 VPS13A VPS36 VPS50 VWA5A WARS1 WBP1 WBP4 WDR3 WDR33 WDR41 WDR47 WDR77 WDSUB1 WFS1 WNT10B WNT2 WNT2B WWC3 XAGE1A XRCC5 YBX1 YBX2 YBX3 YES1 YIPF5 YTHDC1 YTHDC2 YTHDF1 YTHDF2 YTHDF3 ZBTB16 ZBTB2 ZC3H10 ZC3H11A ZC3H12A ZC3H12B ZC3H12C ZC3H12D ZC3H13 ZC3H14 ZC3H15 ZC3H18 ZC3H3 ZC3H4 ZC3H6 ZC3H7A ZC3H7B ZC3H8 ZC3HAV1 ZC3HAV1L ZCCHC10 ZCCHC14 ZCCHC17 ZCCHC8 ZCRB1 ZDHHC21 ZFP36 ZFP36L1 ZFP36L2 ZFPM1 ZFR ZFR2 ZGPAT ZMAT4 ZMAT5 ZMYND10 ZMYND11 ZNF132 ZNF136 ZNF18 ZNF195 ZNF208 ZNF23 ZNF239 ZNF266 ZNF267 ZNF283 ZNF333 ZNF420 ZNF430 ZNF438 ZNF461 ZNF468 ZNF561 ZNF597 ZNF607 ZNF629 ZNF638 ZNF674 ZNF689 ZNF726 ZNF74 ZNF792 ZNF821 ZNF83 ZNF852 ZNF90 ZNHIT1 ZNHIT6 ZRANB2 ZRSR2 ZWINT ZZZ3
Column: jciinsight-9-185269-s148.xlsx-Figure1D-Gene

Paper: PMC11665567 (part 1 of 2)
